Paper: PMC8641236
Source: Rummagene, which extracts columns of genes from supplementary tables. Genes are given as human symbols even where the study used another organism, and not in the table's order.

Column: 12711_2021_682_MOESM3_ESM.xlsx-Sheet1-Unnamed_2
Caption: S1. Three of the candidate annotated genes located in the ROH island on chromosome 1**3**  Additional file 3: Table S2. Functional characterization of annotated genes in detected islands of runs of homozygosity (ROH) and heterozygosity (ROHet)
Genes (53): PROCR, AAR2, CTCFL, ACSS2, PCK1, CEP250, RAE1, ERGIC3, EPB41L1, CSTF1, ROMO1, SNPH, SPO11, TFAP2C, PRELID3B, RTF2, MMP24, FKBP1A, RAB22A, MC3R, BMP7, NSFL1C, ITPR1, TUBB1, VAPB, EDEM2, SUMF1, MIMS2, AURKA, RBM39, GSS, NELFE, MYH7B, SPAG4, RBM38, CPNE1, TRPC4AP, TMEM74B, RAD21L1, SCAND1, CASS4, ZBP1, EIF6, CNBD2, GDF5, PHACTR3, STX16, GCNT7, PHF20, NFS1, PSMF1, LRRN1, CTSZ

Column: 12711_2021_682_MOESM7_ESM.xlsx-Sheet1-Unnamed_1
Caption: each SNP, and 94 candidate genes were detected in this region (see Additional file **7**)  Additional file 7: Table S3. List of the genes identified in the genomic analysis of resilience to temperature change under hot weather conditions. The respective genes were detected 1 Mb upstream and downstream of the genome-wide and suggestive significant SNPs
Genes (51): OR2B11, GCSAML, FAF2, EIF4E1B, RGS14, UNC5A, GRK6, CDHR2, OR13G1, RMND5B, ZNF354A, TRIM41, ARL10, RNF44, CLK4, FAM193B, HK3, CLTB, ZFP62, TRIM52, NHP2, GPRIN1, NLRP3, N4BP3, B4GALT7, PDLIM7, OR2G3, OR2V1, COL23A1, F12, MGAT1, PROP1, HNRNPAB, BTNL9, PHYKPL, SLC34A1, ZNF346, ZNF496, RACK1, FGFR4, SNCB, DDX41, TRIM7, RAB24, DBN1, COMMD10, PRR7, NSD1, SEMA6A, LMAN2, TSPAN17
